Gene lists read by software from the paper's tables and supplementary files (Rummagene). Names were converted to human gene symbols, whatever the organism studied; row order is not kept.

Genes (13): RPS19 RPS18 RPS17 RPS23 RPS29 RPS20 RPS26 RPS24 RPS21 RPS27 RPS5 RPS25 RPS28
Column: gg6c00057_si_001.pdf-0-Page

Paper: PMC13650954
